Paper: PMC9465806
Source: Rummagene, which extracts columns of genes from supplementary tables. Genes are given as human symbols even where the study used another organism, and not in the table's order.

Column: fphar-13-906752.nxml--Primer_name
Caption: as fold-value. The primer sequences used in the gene expression analyses were summarized in **Table 3**  Primer sequencesDGAT1DGAT2HMGCRLIPEMGLLACAA2
Genes (6): MGLL, DGAT2, ACAA2, HMGCR, DGAT1, LIPE
